Source: Rummagene, which extracts columns of genes from supplementary tables. Genes are given as human symbols even where the study used another organism, and not in the table's order.

Genes (6): CCL4 MMP9 MMP2 CCL5 CCL3 GAPDH
Column: mmr-23-01-11687.nxml--Primer
Caption: MyiQ Single-Color Real-Time PCR Detection System (Bio-Rad Laboratories, Inc.). Primer sequences are listed in **Table II**  Reverse transcription-quantitative PCR primer sequencesCCL3CCL4CCL5Collagen IMMP2MMP9GAPDH

Paper: PMC7716393
